Paper: PMC4762426
Gene lists read by software from the paper's tables and supplementary files (Rummagene). Names were converted to human gene symbols, whatever the organism studied; row order is not kept.

Column: supp_30.4.408_Table_S5.xlsx-Sheet1-Unnamed_1
Caption: Supplemental Material
Genes (31): BTG2, H1-1, H1-2, H1-3, H1-4, H1-5, H1-6, H2AC11, H2AC12, H2AC13, H2AC14, H2AC15, H2AC20, H2AC6, H2AC7, H2BC11, H2BC12, H2BC15, H2BC9, H3C10, H3C11, H3C2, H3C3, H3C4, H3C6, H3C7, H3C8, H4C11, H4C2, H4C6, SGK1

Column: supp_30.4.408_Table_S1.xlsx-Related_to_Fig1A-Mass_spectrometry_MudPIT_data_related_to_Figure_S1A
Caption: Supplemental Material
Genes (261): ACTG1, ACTL6A, ADAR, ADD1, ADNP, AIFM1, ALDH18A1, ANAPC1, ANAPC2, ANAPC4, ANAPC7, API5, ARHGEF2, ARID1A, ASH2L, ATF1, BEND3, C5orf24, CAMK2D, CBX3, CCM2, CCT2, CCT3, CCT5, CCT6A, CCT8, CDC16, CHD4, CKAP5, CNN3, COPA, COPB1, COPG2, CPVL, CUL7, DBT, DCLRE1A, DCTN2, DDX17, DDX39B, DDX3X, DHX15, DHX9, DNM2, DOCK7, DYNC1H1, EEF1A1, EEF1D, EEF2, EFTUD2, EIF4G1, ELAVL1, FEN1, FIP1L1, FLNA, FMR1, FOXC1, GATAD2A, GLUD1, GTF2I, GTF3C1, H2BC5, H4C1, H4C11, H4C12, H4C13, H4C14, H4C15, H4C16, H4C2, H4C3, H4C4, H4C5, H4C6, H4C8, H4C9, HCFC1, HMGA2, HNRNPA1, HNRNPA1L2, HNRNPA3, HNRNPAB, HNRNPC, HNRNPD, HNRNPF, HNRNPH1, HNRNPK, HNRNPL, HNRNPLL, HNRNPM, HNRNPR, HNRNPU, HNRNPUL2, HSPA8, HSPA9, IGF2BP3, ILF2, ILF3, INTS1, INTS10, INTS12, INTS13, INTS14, INTS2, INTS3, INTS4, INTS5, INTS6, INTS6L, INTS7, INTS8, INTS9, IQGAP1, IWS1, KDM6A, KHDRBS1, KHSRP, KIF4A, KMT2D, KPNA2, KPNA6, KRT10, LDB1, LEO1, LIG3, MACROH2A1, MAP1B, MAP4, MATR3, MBD1, MBD2, MBD3, MCM2, MDC1, MDH2, MED1, MED14, MED15, MED17, MED19, MED22, MED24, MED26, MED4, MED8, MGA, MKI67, MYEF2, NCBP1, NELFA, NELFB, NELFCD, NELFE, NPM1, NUCLEOLIN, PAF1, PARP1, PAXIP1, PBX2, PCBP2, PCNA, PDIA6, PDS5A, PDS5B, PFDN2, PIH1D1, PIN1, POLR2A, POLR2B, POLR2C, POLR2D, POLR2E, POLR2F, POLR2G, POLR2H, POLR2I, POLR2J, POLR2M, PPP2CA, PPP2R1A, PPP2R1B, PRDX1, PRDX2, PRDX3, PRDX4, PRKDC, PRPF19, PRPSAP2, PSPC1, RAD50, RAG1, RBBP4, RBBP5, RBBP7, RBM14, RCOR3, RECQL5, RNF2, RPLP1, RPRD1B, RPRD2, RPS19, RTCB, RTRAF, RUVBL1, SAFB2, SCML2, SF3A1, SF3B1, SF3B2, SFPQ, SKI, SLC34A3, SMARCC2, SMC1A, SMC2, SMC3, SMC6, SPIN1, SPTAN1, SPTBN1, SRPX, SRRM2, SRRT, SRSF7, SSBP1, SUGP2, SUPT16H, SUPT5H, SUPT6H, SYNE1, TAF6, TCOF1, TCP1, TERF2, TERF2IP, TFAM, TMPO, TOP1, TP53BP1, TPM3, TRIM28, TUBB4B, TUBG1, UBC, UGGT2, URI1, USP7, USP9X, UTRN, VIM, WAPL, WIZ, XRCC1, XRCC5, XRCC6, XRN2, ZC3H4, ZMYM3, ZMYND8, ZNF384

Column: supp_30.4.408_Table_S1.xlsx-Related_to_Fig1A-Unnamed_2
Caption: Supplemental Material
Genes (238): ACTL6A, ADAR, ADD1, ADNP, AIFM1, ALDH18A1, ANAPC1, ANAPC2, ANAPC4, ANAPC7, API5, ARHGEF2, ARID1A, ASH2L, ATF1, BEND3, C5orf24, CAMK2D, CBX3, CCM2, CCT2, CCT3, CCT5, CCT6A, CCT8, CDC16, CHD4, CKAP5, CNN3, COPA, COPB1, CPVL, CUL7, DBT, DCLRE1A, DCTN2, DDX17, DDX3X, DHX15, DHX9, DNM2, DOCK7, DYNC1H1, EEF1A1, EEF1D, EEF2, EFTUD2, EIF4G1, ELAVL1, FEN1, FIP1L1, FMR1, FOXC1, GATAD2A, GLUD1, GTF3C1, H2BC5, H4C8, HCFC1, HMGA2, HNRNPA1, HNRNPA1L2, HNRNPA3, HNRNPAB, HNRNPC, HNRNPD, HNRNPF, HNRNPH1, HNRNPK, HNRNPL, HNRNPLL, HNRNPM, HNRNPR, HNRNPU, HNRNPUL2, HSPA8, HSPA9, IGF2BP3, ILF2, ILF3, INTS1, INTS10, INTS12, INTS13, INTS14, INTS2, INTS3, INTS4, INTS5, INTS6, INTS7, INTS8, INTS9, IQGAP1, IWS1, KDM6A, KHDRBS1, KHSRP, KIF4A, KMT2D, KPNA2, KPNA6, KRT10, LDB1, LEO1, LIG3, MACROH2A1, MAP1B, MAP4, MATR3, MBD1, MBD2, MBD3, MCM2, MDH2, MED1, MED14, MED15, MED17, MED19, MED24, MED26, MED4, MED8, MGA, MKI67, MYEF2, NCBP1, NELFA, NELFB, NELFCD, NELFE, NPM1, NUCLEOLIN, PAF1, PARP1, PAXIP1, PBX2, PCBP2, PCNA, PDIA6, PDS5A, PDS5B, PFDN2, PIH1D1, PIN1, POLR2A, POLR2B, POLR2C, POLR2D, POLR2E, POLR2F, POLR2G, POLR2H, POLR2I, POLR2J, POLR2M, PPP2CA, PPP2R1A, PRDX1, PRDX2, PRDX3, PRDX4, PRKDC, PRPF19, PRPSAP2, PSPC1, RAD50, RAG1, RBBP4, RBBP5, RBBP7, RBM14, RCOR3, RECQL5, RNF2, RPLP1, RPRD1B, RPRD2, RPS19, RTCB, RTRAF, RUVBL1, SAFB2, SCML2, SF3A1, SF3B1, SF3B2, SFPQ, SKI, SLC34A3, SMARCC2, SMC2, SMC3, SMC6, SPIN1, SPTAN1, SPTBN1, SRPX, SRRM2, SRRT, SRSF7, SSBP1, SUGP2, SUPT16H, SUPT5H, SUPT6H, SYNE1, TAF6, TCOF1, TCP1, TERF2, TERF2IP, TFAM, TMPO, TOP1, TP53BP1, TPM3, TRIM28, TUBB4B, TUBG1, UBC, UGGT2, URI1, USP7, USP9X, UTRN, VIM, WAPL, WIZ, XRCC1, XRCC5, XRCC6, XRN2, ZC3H4, ZMYM3, ZMYND8, ZNF384
